Gene lists read by software from the paper's tables and supplementary files (Rummagene). Names were converted to human gene symbols, whatever the organism studied; row order is not kept.

Genes (8): GAPDH, GPX1, GSS, IL1B, IL6, KEAP1, NQO1, SOD2
Column: Supplementary_Data2.pdf-0-Gene_name

Paper: PMC11265836
